Paper: PMC5354661
Source: Rummagene, which extracts columns of genes from supplementary tables. Genes are given as human symbols even where the study used another organism, and not in the table's order.

Column: oncotarget-08-10312.nxml--Gene_HUGO
Caption: examined The Cancer Genome Atlas (TCGA) data to identify the frequency of mutations in **2**  Twenty-two genes involved in the NHEJ pathway and their associated functionsAPLFATMDCLRE1CLIG4MDC1MRE11ANBNNHEJ1PARGPOLMPRKDCRAD50RNF168RNF8TP53BP1XRCC2XRCC3XRCC4XRCC5XRCC6H2AFX
Genes (21): RNF8, APLF, NHEJ1, DCLRE1C, RNF168, POLM, PARG, XRCC3, H2AX, PRKDC, TP53BP1, XRCC4, RAD50, NBN, XRCC6, ATM, XRCC2, MRE11, LIG4, XRCC5, MDC1
